Paper: PMC10546663 (part 8 of 8)
Gene lists read by software from the paper's tables and supplementary files (Rummagene). Names were converted to human gene symbols, whatever the organism studied; row order is not kept.

Column: 13058_2023_1705_MOESM6_ESM.xlsx-Table_S5-11-Unnamed_1
Genes (215): BST2 F11R TCP11L1 FAM3D DRD1 SMIM1 IFIT1 CD74 HTR5A PAH IRS2 DNALI1 EPS8L2 WNT7A LURAP1L TEX52 PLS1 COBL ISG15 XAF1 KRT80 GCGR GATA3 ITGB8 PXMP4 MISP3 OAS2 SLC25A2 PLEKHA6 FBP1 PROSER2 MAP2 TMEM61 CLDN8 F2RL1 LGALS9 PRLR ALS2CL CLDN7 SCNN1A OCLN TRIM22 DNM3 CIITA HEPACAM2 IGSF5 STOML1 RAB11FIP1 TMEM125 NHERF1 XK RNF213 CLDN1 E2F2 CALHM1 SLC43A3 SEMA3A VXN SLC30A2 CDH1 ADGB MFSD6L DDX60 SCEL RNF223 SEL1L3 FGFR3 OAS1 HERC6 CPQ L1CAM UNC5CL HLA-DQB1 GGT6 RSAD2 RAPGEF5 PKDREJ CYP1A1 SORBS2 CFAP77 CCL17 CGAS CLU LTF FUT1 PCP4 ACER2 PPP2R2B PAQR5 IFI44L SH2D3A MUC20 SLC5A5 CSF2 UPK2 TMPRSS3 SHROOM3 ACSM4 VGLL1 ARRDC2 ANXA9 MACC1 PALM3 SLC7A4 CD9 PLLP ALDH3B1 LDLR PLEKHS1 LY6E TTLL10 UNC93A GRB7 ANXA3 IFI44 ATP6V1B1 GALNT13 VIL1 IL34 ARHGEF16 ACHE C2 ARHGAP8 KLHDC7A MX2 MIOX CXCL16 OASL BCHE MYO5B KCNK5 TCF7 SLC2A9 IL2RA ADM2 TMPRSS13 KIAA2012 WNT7B TMEM74 RPS6KL1 LEPR LRRC74B CCR8 CYP2S1 MINDY4B MUC15 TMC4 RAD18 ESPN MYO3B TM7SF2 SMPDL3B VWA2 CHRNB1 RIGI ITGB6 PLEKHG1 CHRNB4 RIPPLY3 GAS2L2 ANO4 CCN5 PKP2 DHX58 ZC3H12D PRSS36 CCDC187 GPR146 RTP4 USP43 SACK1E SCN1B CD44 GABRP GABRG1 STAP2 PGR UPK3A GPRC5A LIPH SLC44A4 MBOAT1 PRR15L FAM110C ABCA13 NMBR CCSER1 CYP2J2 GATA5 KCNK1 EFHD1 RNF122 KBTBD6 GCNT7 BHMT2 DOK7 LVRN CYBRD1 ACSL5 OXTR FOXJ1 PLEKHG6 WNT5B DHCR24 NPC2 SLC25A48 PLEKHN1 UPK3B TMTC1 LBP MMP15 CCND3 HSH2D MALL PCDH1

Column: 13058_2023_1705_MOESM6_ESM.xlsx-Table_S5-12-Unnamed_1
Genes (373): OLFM2 SLC35G2 PPP1R14A SLC8A3 ADCY5 DNAAF11 TLL1 SCML2 ENC1 MYOZ2 MMP9 SATB2 SDK2 LTB4R DUSP2 RAB3B FAM241A PLEKHH2 SLC29A4 HTR7 MXD1 NRN1 ADAMTS18 PTN PARD6G SCARF2 NNAT CMTM5 MEIOB PRKG1 FGD1 COL24A1 COL5A3 MYBPC1 TP63 LRIG1 LHFPL4 PPP2R2C CPLX2 IL1R2 ANGPT4 HIP1 NOXRED1 GREM1 AOC2 SALL3 DEFB119 DOK3 HOXA4 NECAB3 CPE CD101 JAZF1 PAPPA2 COL2A1 MYO1A KIF17 PRICKLE2 LGALS4 INCA1 UNC5C EMILIN3 IL36G RIPOR2 LAMA1 WASF3 PLP1 ACVR2A MYH8 KCNJ2 LAMB1 COL4A2 RASGRP4 LRRC4B SLC1A3 SHISA2 GPC2 TBC1D16 LRP3 SEMA5A GFRA2 RYR3 PNMA2 CXCL14 INKA1 ANKRD24 ATP6V1C2 KIAA1614 COL23A1 ABCD2 RASSF2 KCNIP3 GREB1 ADAMTS13 FAM177B RAB6B ARK2C LRRC4 LZTS1 CORIN GASK1B SYNPR UPB1 TF GAL3ST3 AKNAD1 KIF6 IL20RB PTPRD INSC AKAP6 S1PR3 SPTBN4 TBX2 PTGDS TRIM9 ARL4D ADAMTS17 ARHGAP28 SEC14L3 MORC2 SDK1 CTSK SIM2 AIF1L PTH1R PKNOX2 TYW3 PRDM11 P2RY1 SERPINA1 STARD6 TMEM266 STXBP6 NPTX1 FUT1 EPB41L3 TGFBR3 EFNB3 FMO2 SP7 ASS1 LGI1 COL9A3 LAMB4 TMEM26 KIRREL3 NFE2 THPO HS3ST2 RAB39A XKR5 DLX4 DTX4 DDAH1 SIGLEC15 TCN1 SLC9B2 CFP APCDD1L PITPNC1 SBK1 HUNK HS3ST3B1 HAS2 TNFRSF19 COL11A2 TMEM89 INSYN1 NMUR1 MGAT5B SNTA1 NTRK3 LRRC17 OSBP2 TTYH3 PYGO1 CASTOR1 IGF2 CPXM1 ERICH3 HMOX1 PURG CDH15 NKD1 MAMDC4 VSIG8 CLIP3 STON1 GABRE FILIP1 CNTFR ASTN1 CACNG5 PRRT4 ADAMTS4 BRCA2 GATM CDH23 CCDC8 ADAMTS16 SSC4D RSPO2 SIPA1L2 RASL10B GAREM2 SMTN CAND2 GLI1 BCL9 PLA2G2F BOC CDO1 COL7A1 MAP2K6 GPR139 SRGAP1 SEMA4G ADAM23 KCNMB3 PDGFA LHX2 NTF3 HK3 PCARE EGF TRAF5 ZNRF3 TMEM169 DLX3 LIFR ADAMTS9 SRGAP3 DNM1 NR1H3 SFRP1 IL31RA BCL11B TENM2 CAPN6 STRIP2 PTPRS RTL9 EMB ADORA1 LRP12 FBXL16 RCN1 CCL25 ARID3A PLCL1 SLC26A9 RPH3A MYH15 TNFAIP6 SUSD5 WIF1 TMEM38A BEGAIN CHRNB2 SCD5 ACCS MSI1 ADCY2 FAM78B DLK2 ARHGAP20 CACNA1G CASKIN1 CLDN14 MMP16 DNAH1 MPZ ALX4 DAPK2 GRAMD1B ZNF423 SLC15A1 PREX1 IGLON5 NKX6-1 TIAM1 PIEZO2 FGF12 MB PLEKHG2 HOXA3 CHN2 GRIP2 KIF27 ZFP92 PIK3R2 IL12A CHRDL2 MTSS2 ZNF835 LRRK2 ASB5 EPHB1 MTSS1 SMARCA1 C1QTNF12 PRSS38 LRP4 BCAS1 LRRN3 LAMC1 RAB9B ZMAT4 AGT PANK3 ADGRF3 RTN4RL1 LGR6 FAM178B CNIH2 SLC27A1 SEMA4C ELOVL2 ADAMTS8 PANX2 SLC25A27 SMO RAB44 GPX2 HAP1 CD300E KY PTPRG SV2A LPAR3 UST TSKU FGFR2 ADCY1 ITGAM NKD2 MMP25 NRP1 TRIL IFNG RTL1 BEND6 WFIKKN1 POPDC1 AMTN GPR162 RBMS3 ADGRB2 RAB7B RHOBTB3 IGSF10 TNS1 DGKI COLEC12 SLIT1 SLC38A4 GRID1 RASSF8 RALGPS2 MED12L ADGRE3 CCDC39 PPFIA4 SLC22A17 KCNG4 SNN DPYSL5 DCHS1 ERAS SNAI2 GPR179 CASQ2

Column: 13058_2023_1705_MOESM6_ESM.xlsx-Table_S5-13-Unnamed_1
Genes (147): SLC38A4 MUC4 WNT4 KLF9 CSN2 AKAP6 XPNPEP2 MYOM1 GFRA2 PGM5 GRAMD2A ITIH5 KCNJ11 CNTN3 ACKR2 EBF2 WFDC1 FMO2 COL21A1 MYH15 KCNG4 SLC8A3 SLITRK3 BTN1A1 ADRA1A LAMB4 JAM2 LPO HGF VWC2 DGKG PASD1 CPNE4 SIPA1L2 NELL2 NGFR F13A1 SLC16A12 TMEM45A NEFM VGLL3 MN1 TBX15 PROKR2 ASB5 ESR1 NRCAM CYYR1 ALDH1A2 SDK1 TMOD4 ITIH1 CTSC KCNC4 SI PIP5K1B SYNM SYNPO2 CUX2 REG3A ABCA5 SLC16A14 GRAMD1B LDB2 AFF3 CA12 ZNF683 RTN4RL1 CDH15 STK32B EGF MB PAPPA2 BTBD8 TTLL8 MT3 DMGDH BCHE FRMD3 VAV3 MYRIP DHRS9 AFF1 LAMA2 WNT6 SIM2 FUT1 ASGR2 STAT5A GPX3 PGBD5 KLHL38 C1QTNF12 CNTFR ITIH2 MYBPC1 APCDD1L IP6K3 BMX NRIP2 KCND3 INPP4B NPY2R MYOZ2 GPNMB LYVE1 SLC9B2 PDE3B TCF23 PLXNA4 MYBPH PLA2G4F CLSTN2 NRN1 IGF1 PRKG1 LBX1 ADM5 DTX4 CASQ1 EDN3 ANPEP FILIP1 DCT AKAP12 IFI30 TNFRSF19 SLC6A7 EBF1 POPDC2 FGF12 FHL5 NPY LRRN3 FGL1 HHIPL2 ATRNL1 UNC5C GRIA1 HAND2 EFEMP1 LGI2 MYH7 LALBA SHOX2 PTH1R ACP3
